Paper: PMC9360770
Source: Rummagene, which extracts columns of genes from supplementary tables. Genes are given as human symbols even where the study used another organism, and not in the table's order.

Column: fpls-13-908532.nxml--Unnamed_0
Caption: of the callus per explant and the texture of the callus (Figure 4 and **Table 3**)  Effect of various concentrations and combinations of different growth regulators on callus cultures of three selected varieties of mung beanCT1CT2CT3CT4CT5CT6CT7CT8CT9CT10CT11CT12CT13CT14CT15CT16CT17
Genes (10): MAGEC2, SYCP1, LIPI, ADAM2, DDX43, SAGE1, BRDT, PAGE5, MAGEC1, CAGE1
